Paper: PMC12573209
Source: Rummagene, which extracts columns of genes from supplementary tables. Genes are given as human symbols even where the study used another organism, and not in the table's order.

Column: OncolRes-33-68119-s001.xlsx-Up-regulated_DEGs-Supplementary_File_1_List_of_282_Differentially_Expressed_Genes_Identified_by_Transcriptomics_Up-regulated_DEGs
Genes (66): ALOXE3 VCAN COPZ2 ARHGAP20 SLC16A8 MMP3 HOXB6 GPR65 KALRN PTGS1 CFAP57 CERS4 ST6GALNAC5 PACSIN1 ANKRD30B MYO1D TLL1 SEC14L6 TCHH LPAR5 GJB3 VAV1 C5orf58 NPTX1 CYP1A1 CYP24A1 ARRDC4 MYO7B MUSK AQP6 KRT17 ADGRG4 ARK2C LGALS9 CCDC144A MPP2 GNRHR TRIM31 SHROOM4 PGM5 SCGB2B2 FLT1 SERPINB7 TBC1D3E LRRN4 SCN3A NPIPA7 CES3 MDH2 RIMS2 ELOVL3 S1PR5 SYNPO2L SPOCK1 H3-7 ZNF300 VAT1L NOS3 IL13RA2 INKA1 SYK ANO9 IGSF9B ZFP92 RFPL4A DCST1

Column: OncolRes-33-68119-s001.xlsx-Up-regulated_DEGs-Unnamed_13
Genes (67): CCDC144A NPTX1 KRT17 ADGRG4 PGM5 ANO9 ARRDC4 SHROOM4 ST6GALNAC5 CYP24A1 MDH2 GNRHR KALRN IL13RA2 ARK2C TCHH LGALS9 SLC16A8 CES3 C5orf58 MYO1D VAV1 VAT1L GJB3 CERS4 LPAR5 MYO7B GPR65 ELOVL3 ANKRD30B MUSK PACSIN1 ZFP92 SYNPO2L SPOCK1 MMP3 LRRN4 DCST1 ALOXE3 AQP6 S1PR5 BORCS8-MEF2B MPP2 SYK NPIPA7 PTGS1 SCGB2B2 RIMS2 H3-7 ARHGAP20 TLL1 TRIM31 TBC1D3E NOS3 HOXB6 ZNF300 INKA1 SERPINB7 CYP1A1 COPZ2 CFAP57 SEC14L6 VCAN FLT1 SCN3A IGSF9B RFPL4A

Column: OncolRes-33-68119-s001.xlsx-Down-regulated_DEGs-Supplementary_File_1_List_of_282_Differentially_Expressed_Genes_Identified_by_Transcriptomics_Down-regulated_DEGs; OncolRes-33-68119-s001.xlsx-Down-regulated_DEGs-Unnamed_13
Genes (212): RFLNB GPM6B VGF CMKLR1 KIRREL3 FMO4 SORCS2 CHRNA4 TRIM72 FBLN1 IGFN1 EMC10 IL1B ARMCX2 HOXB7 MYO7A ST8SIA1 SLC16A2 MAP2K6 HECW1 LRRC15 DZIP1 ACTRT3 MAGEC2 SPOCK3 TSPAN33 GPR68 PTGFRN NUPR1 ACOT1 RASSF9 ZC3H12D SNED1 ADGRL3 ZSCAN23 CIMAP1B TOGARAM2 COL6A2 RTN1 VEGFD STX1B LANCL3 CASS4 KCNN2 MMP11 FPR1 ITIH4 SLCO4C1 MLLT11 ATP6V1C2 LBH STOX1 IGFBP1 DMTN NOTCH3 AGR2 SLC1A4 RASSF2 ACVR1C MUC5B PDE7B NALCN TLR3 GDF15 RASL10A CRTAM INSIG1 GPRIN3 WDR72 DDIT4 KIF21B FBXL7 OLAH GPC6 ADCY4 DCDC2B DIRAS3 CTSV SEMA4A COL8A2 GPER1 C8orf74 THBS2 NFATC4 AR SELL CXCL1 BEAN1 VIPR1 SCD MORN3 F2RL3 TRIM63 FOSB GGACT GPRC5C CSGALNACT1 FUZ MYLK4 SPARC COQ8A LZTS1 CYP27C1 PAPPA2 ANGPTL3 PAPPA SYNGR1 TMEM163 SEMA5A NR4A2 MAOB RAPGEF5 FAM133A ACTG2 MPP7 SULT1C2 DNAH7 FBXW10B TNFRSF9 CST1 WFDC3 ST6GAL1 IL3RA LIPG ADAM23 CXCL8 JDP2 ADM2 PPP1R14D NRCAM ADAMTSL3 PIR ZNF551 ZNF599 DPYSL3 BEX2 REEP1 STON1 RNF112 ASNS ATF3 LAMP3 JOSD2 CAPN3 PTN CYGB TYRP1 RRAD NPY1R ZNF154 HES1 TGM5 CFAP53 ITGAM PCBP3 POU2F2 AARD ASB2 RTN4RL1 LYZ LPL PTGES QPCT OLFML2B GNG2 GASK1A CHAC1 CXCL2 ASB9 NEO1 OLFML2A SCN1B ADGRF5 LTBP1 SGK2 DOCK3 ANKFN1 PRSS16 LMO3 ACP7 CTXND1 ADGRD1 PCSK5 DHRS3 RRAGD TUB GPNMB HTR1D TMEM102 DACH1 GALNT12 ANO5 GAREM2 CXCL3 CTH IGFL4 PECAM1 DRC3 MVB12B SV2A CLIC5 FABP3 ELAPOR1 PHGDH ZNF662 DCAF4L1 ZNF429 KLHL24 HKDC1 HTRA3 PALM LRRC19
